Paper: PMC8304094
Gene lists read by software from the paper's tables and supplementary files (Rummagene). Names were converted to human gene symbols, whatever the organism studied; row order is not kept.

Column: cells-10-01784.nxml--Gene
Caption: astonishment, many of the transcriptionally upregulated cytokines were downregulated on the protein level (Figure 5/**Table 4**)  List of differentially expressed proteins using a cytokine proteome arrayG4G5G10D1C2E4F10B10C4C7D3D8D9E3E5E9F6F7F8F9E7C10J6A4A5C5D7H2H4I8I11
Genes (10): F2RL2 JUN MN1 NPTX1 PTGER2 SCARA3 SHISA2 SLC14A1 SLC6A6 STEAP3

Column: cells-10-01784.nxml--Protein
Genes (18): CCL2 CCL20 CCL7 CXCL1 CXCL10 CXCL5 CXCL8 EGF FGF19 FGF2 GDF15 HGF IL10 IL15 IL31 IL34 IL6 VCAM1

Column: cells-10-01784.nxml--Array_Coordinates
Genes (18): ARHGEF15 ATP5PF C12orf57 C2 C4A C5 C6orf47 C7 CENPX DIO3 ENPP3 F10 F7 F8 F9 GPANK1 RLN2 UBA7
